Gene lists read by software from the paper's tables and supplementary files (Rummagene). Names were converted to human gene symbols, whatever the organism studied; row order is not kept.

Genes (9): MT-ATP6, MT-ATP8, MT-CO1, MT-CO2, MT-CO3, MT-CYB, MT-ND1, MT-ND2, MT-ND3
Column: 12935_2023_3178_MOESM1_ESM.docx-1-Primer_name
Caption: Retroviral pBabe-puro-PRRG4-WT and pBabe-puro-PRRG4-Y**1**  Additional file 1: Table S1. Primer sequences for subcloning and point mutagenesis. Table S2. The sequences of the primers for q-PCR

Paper: PMC10724894
